Source: Rummagene, which extracts columns of genes from supplementary tables. Genes are given as human symbols even where the study used another organism, and not in the table's order.

Genes (8): C2, C3, C4A, C5, CD24, INS, PDX1, ST8SIA1
Column: 18_2023_Article_4815.nxml--Beta_cell_subpopulation_INS

Paper: PMC10239390
